Paper: PMC11718081
Gene lists read by software from the paper's tables and supplementary files (Rummagene). Names were converted to human gene symbols, whatever the organism studied; row order is not kept.

Column: 41467_2024_55605_MOESM1_ESM.pdf-120-PKM_YT1
Genes (65): ABL1, ABL2, AKT1, AKT2, AKT3, ARAF, ATR, BRAF, BUB1, CDK1, CDK2, CDK3, CDK7, CIT, CLK1, CLK2, CLK4, DAPK1, DAPK3, EGFR, EPHA2, FYN, GRK5, GTF2F1, IKBKB, LATS1, LCK, LYN, MELK, MYLK, NEK3, NEK4, NEK6, NLK, PAK1, PAK2, PAK4, PBK, PDPK1, PLK1, PRKAA1, PRKAA2, RAF1, RPS6KA1, RPS6KA3, RPS6KB1, SLK, SRC, SRPK1, STK10, STK24, STK3, STK38, STK4, TGFBR2, TLK1, TLK2, TNK2, TTK, TYK2, VRK1, WEE1, WNK1, WNK2, YES1

Column: 41467_2024_55605_MOESM1_ESM.pdf-132-ACSL4
Genes (21): AHCYL1, AKT1, AKT2, AKT3, ANXA7, APP, ARL6IP5, ARMCX3, ATAD3A, ATF6, ATG14, ATP2A1, ATP2A2, ATP2A3, BAK1, BAP1, BAX, BCAP31, BCL2, BCL2L1, BCL2L13

Column: 41467_2024_55605_MOESM1_ESM.pdf-132-BECN1
Genes (21): BOK, BRCA1, CABP1, CALR, CANX, CAV1, CCDC47, CDIP1, CIB1, CISD2, CKAP4, CLCC1, COMT, CPD, CYB5R3, CYC1, CYCS, DDRGK1, DHCR7, DNM1L, EEF1D

Column: 41467_2024_55605_MOESM1_ESM.pdf-132-EIF2AK3
Genes (21): ERN1, ERO1A, ERP29, ERP44, EXD2, FAF2, FATE1, FIS1, FKBP10, FKBP8, FUNDC1, FUNDC2, FUS, GDAP1, GLB1, GSK3B, HK2, HMOX2, HNRNPR, HRAS, HSD17B12

Column: 41467_2024_55605_MOESM1_ESM.pdf-132-HSP90B1
Genes (21): HSPA5, HSPA9, INF2, ITGB1, ITPR1, ITPR2, ITPR3, KRAS, LRRC59, MAVS, MCL1, MCU, MCUR1, MFF, MFN1, MFN2, MICU1, MICU2, MIEF1, MIEF2, MOSPD2

Column: 41467_2024_55605_MOESM1_ESM.pdf-132-MTOR
Genes (21): MTX2, NAPG, NCS1, NDUFA8, NDUFB6, NLRP3, NOX4, OCIAD1, OSBPL5, OSBPL8, PACS2, PARK7, PDIA3, PDK4, PDZD8, PGRMC1, PGRMC2, PINK1, PML, PPARGC1A, PRKN

Column: 41467_2024_55605_MOESM1_ESM.pdf-132-PPID
Genes (21): PPP2CA, PRAF2, PRRX1, PSEN1, PSEN2, PTEN, PTPA, PTRH2, PYCARD, RAB1A, REEP1, RHOT1, RICTOR, RMDN3, RPS7, RTN1, RTN4, RYR1, RYR2, RYR3, S100A1

Column: 41467_2024_55605_MOESM1_ESM.pdf-132-SACM1L
Genes (21): SAR1A, SAR1B, SCCPDH, SEC22B, SEC61A1, SEC61B, SEC63, SELENON, SHC1, SIGMAR1, SLC25A4, SLC25A5, SLC25A6, SNCA, SOD1, SRPRB, STAR, STAT3, STT3B, STX17, SYNJ2BP

Column: 41467_2024_55605_MOESM1_ESM.pdf-132-TARDBP
Genes (21): TBL2, TCHP, TDRKH, TESPA1, TGM2, TMX1, TOMM70, TP53, TSPO, TXNIP, UBXN4, VAPA, VAPB, VDAC1, VDAC2, VDAC3, VPS13A, VPS13C, VPS13D, WASF3, WFS1

Column: 41467_2024_55605_MOESM1_ESM.pdf-133-Gene_Name
Genes (70): ACSL4, AHCYL1, AKT1, AKT2, AKT3, ANXA7, APP, ARL6IP5, ARMCX3, ATAD3A, ATF6, ATG14, ATP2A2, BAK1, BAP1, BAX, BCAP31, BCL2, BCL2L1, BCL2L13, BECN1, CALR, CANX, CAV1, CCDC47, CIB1, CISD2, CKAP4, CLCC1, COMT, CPD, CYB5R3, CYC1, CYCS, DDRGK1, DHCR7, DNM1L, EEF1D, EIF2AK3, ERO1A, ERP29, ERP44, EXD2, FAF2, FIS1, FKBP8, FUNDC2, FUS, GLB1, GSK3B, HK2, HMOX2, HNRNPR, HSD17B12, HSP90B1, HSPA5, HSPA9, INF2, ITGB1, ITPR2, ITPR3, KRAS, LRRC59, MAVS, MCL1, MCU, MCUR1, MFF, MFN1, MFN2

Column: 41467_2024_55605_MOESM1_ESM.pdf-133-Gene_Name_1
Genes (69): MICU1, MICU2, MIEF1, MIEF2, MOSPD2, MTOR, MTX2, NAPG, NDUFA8, OCIAD1, OSBPL5, OSBPL8, PARK7, PDZD8, PGRMC1, PGRMC2, PML, PPID, PPP2CA, PRAF2, PSEN1, PTEN, PTPA, PTRH2, PYCARD, RAB1A, RHOT1, RICTOR, RMDN3, RPS7, RTN4, RYR3, SACM1L, SAR1A, SAR1B, SCCPDH, SEC22B, SEC61A1, SEC61B, SEC63, SHC1, SIGMAR1, SLC25A4, SLC25A5, SLC25A6, SRPRB, STT3B, STX17, SYNJ2BP, TARDBP, TBL2, TCHP, TDRKH, TGM2, TMX1, TOMM70, TP53, TSPO, TXNIP, UBXN4, VAPA, VAPB, VDAC1, VDAC2, VDAC3, VPS13A, VPS13C, VPS13D, WFS1

Column: 41467_2024_55605_MOESM1_ESM.pdf-135-Protein
Genes (22): ATP2A1, BAD, BAX, CALR, CANX, CDK2, CDK4, CDK6, HSPA9, ITPR1, ITPR2, ITPR3, MCU, MFN2, PDP1, PRKACA, PRKAR1A, RB1, SEC61B, TUB, VAPB, VDAC1

Column: 41467_2024_55605_MOESM7_ESM.xlsx-Sup_Fig8b-Unnamed_45
Genes (1982): AAAS, AAK1, AATF, ABCA1, ABCC1, ABCC3, ABCC4, ABCF1, ABI1, ABI2, ABL1, ABL2, ABLIM1, ABLIM3, ACACA, ACAP2, ACBD3, ACBD4, ACBD5, ACIN1, ACLY, ACOX1, ACSS2, ACTL6A, ADAM17, ADAM19, ADAM9, ADAR, ADCY3, ADCY6, ADCY9, ADD1, ADD3, ADNP, ADRB2, AFAP1, AFAP1L1, AFAP1L2, AFDN, AFTPH, AGAP1, AGAP3, AGFG1, AGO2, AGTRAP, AHCTF1, AHCYL2, AHNAK, AHNAK2, AIFM1, AJUBA, AKAP1, AKAP10, AKAP11, AKAP12, AKAP13, AKAP8L, AKT1S1, AKT2, ALDOA, ALG3, ALKBH5, AMFR, AMOTL1, AMOTL2, AMPD2, ANAPC1, ANAPC4, ANK1, ANK2, ANK3, ANKHD1, ANKIB1, ANKLE2, ANKRD11, ANKRD17, ANKRD26, ANKRD27, ANKRD54, ANLN, ANO6, ANXA2, AP1AR, AP1S1, AP2A1, AP2M1, AP3B1, AP3D1, APC, APEH, API5, APIP, APLP2, APP, APPL1, ARAF, ARCN1, ARFGAP1, ARFGEF2, ARFGEF3, ARGLU1, ARHGAP1, ARHGAP10, ARHGAP11A, ARHGAP12, ARHGAP17, ARHGAP18, ARHGAP21, ARHGAP22, ARHGAP23, ARHGAP24, ARHGAP27, ARHGAP29, ARHGAP31, ARHGAP32, ARHGAP35, ARHGAP39, ARHGAP45, ARHGAP5, ARHGEF1, ARHGEF11, ARHGEF12, ARHGEF17, ARHGEF18, ARHGEF2, ARHGEF26, ARHGEF40, ARHGEF7, ARL13B, ARL6IP4, ARL6IP6, ARMCX3, ARVCF, ASAP1, ASAP2, ASPM, ATAD2, ATAT1, ATG2B, ATG9A, ATL1, ATN1, ATP11B, ATP13A1, ATP13A3, ATP1A1, ATP2A2, ATP2B1, ATP2B4, ATP6V0A2, ATP7A, ATRIP, ATRX, ATXN2, ATXN2L, AXIN1, AXL, AZI2, BACE1, BACH1, BAG2, BAG3, BAIAP2, BAIAP2L1, BASP1, BAZ1A, BAZ1B, BAZ2A, BBX, BCAR1, BCAR3, BCKDHA, BCKDK, BCL2L12, BCL2L13, BCL9L, BCLAF1, BCR, BEND3, BICD1, BICD2, BIN1, BIRC6, BLM, BLTP1, BLTP2, BLTP3B, BMP2K, BMPR2, BMS1, BNIP2, BNIP3, BNIP3L, BOD1L1, BORCS6, BPTF, BRAF, BRAP, BRD3, BRD4, BRIP1, BRPF1, BSG, BTBD9, BTRC, BUB1, BUD13, BYSL, C11orf68, C12orf43, C1orf198, C1orf21, C1orf226, C1orf52, C2CD2, C2CD2L, C2CD3, C2CD5, C6orf47, C8orf58, C9orf78, CABLES2, CAD, CADM4, CALCOCO2, CALD1, CALU, CAMSAP1, CAMSAP2, CANX, CAP1, CAP2, CAPZA1, CARHSP1, CARMIL1, CASC3, CASK, CASKIN2, CAST, CAV1, CAV2, CAVIN1, CAVIN2, CAVIN3, CBX3, CBY1, CCDC102A, CCDC124, CCDC137, CCDC167, CCDC6, CCDC8, CCDC82, CCDC85C, CCDC86, CCDC88A, CCDC88C, CCDC9, CCDC93, CCDC9B, CCM2, CCNH, CCNK, CCNL1, CCNL2, CCNY, CCNYL1, CCP110, CCSAP, CCSER2, CCT2, CD274, CD276, CD2AP, CD44, CDC20, CDC26, CDC42BPA, CDC42EP1, CDC42EP2, CDC42EP4, CDC6, CDCA2, CDCA3, CDCA8, CDCP1, CDK1, CDK11A, CDK11B, CDK12, CDK13, CDK17, CDK5, CDK5RAP2, CDK7, CDS2, CDYL, CENPC, CENPE, CENPF, CENPN, CENPT, CEP128, CEP131, CEP152, CEP170, CEP250, CEP350, CEP55, CEP76, CETN2, CFAP97, CFL1, CGAS, CHAF1A, CHAMP1, CHCHD3, CHD3, CHD4, CHD8, CHIC1, CHIC2, CHLSN, CHMP2A, CHMP2B, CHMP7, CHTF18, CIT, CKAP4, CLASP1, CLASP2, CLASRP, CLCC1, CLCN2, CLEC16A, CLIC6, CLINT1, CLIP1, CLIP2, CLK3, CLN3, CLN6, CLNS1A, CLSPN, CMIP, CMTM3, CNKSR2, CNKSR3, CNNM3, CNNM4, CNOT12, CNOT2, CNOT3, COBLL1, COG7, COL19A1, COPA, COPB2, COPE, COPRS, CPD, CPNE1, CRACR2A, CRELD2, CRIM1, CRTC2, CRYBG3, CSF1, CSNK1A1, CSNK1E, CSRP1, CSTF3, CTDNEP1, CTDSP1, CTDSPL, CTDSPL2, CTNNA1, CTNNB1, CTNNBL1, CTNND1, CTPS1, CTR9, CTTN, CTTNBP2NL, CTU2, CUL4B, CWC22, CWF19L2, CXCR4, CXorf38, CYBRD1, CYFIP1, DAB2, DAB2IP, DAG1, DAGLA, DAP, DARS1, DBN1, DBNL, DBR1, DCAF1, DCAF5, DCBLD1, DCBLD2, DCP1B, DCTN2, DCUN1D5, DDB2, DDX10, DDX20, DDX21, DDX23, DDX24, DDX39A, DDX46, DDX55, DEF6, DEK, DENND1A, DENND4C, DENND5B, DENR, DFFA, DHCR7, DHX16, DHX29, DHX8, DIP2B, DIP2C, DKC1, DLC1, DLG1, DLG5, DLGAP4, DMAP1, DNAJA1, DNAJB2, DNAJB6, DNAJC1, DNAJC5, DNAJC6, DNMBP, DNMT1, DNTTIP1, DOCK10, DOCK11, DOCK4, DOCK5, DOCK7, DOCK9, DPF2, DPM1, DPYSL2, DSG2, DSN1, DSP, DST, DTNA, DTNB, DTX2, DTX3L, DUT, DYNC1H1, DYNC1I2, DYNC1LI1, DYNC1LI2, DYSF, E2F8, EBF2, ECT2, EDC3, EDC4, EEA1, EEF1B2, EEF1D, EEF1G, EEF2K, EEPD1, EFR3A, EGFR, EHBP1, EHBP1L1, EHD1, EHD2, EHD4, EI24, EIF2A, EIF2AK3, EIF2AK4, EIF2B4, EIF2B5, EIF3A, EIF3B, EIF3F, EIF3G, EIF3J, EIF4A3, EIF4B, EIF4ENIF1, EIF4G1, EIF4G2, EIF4G3, EIF5B, ELF4, ELFN2, EMD, EML3, EML4, ENO1, ENO2, ENTREP3, EP400, EPB41, EPB41L1, EPB41L2, EPB41L4A, EPB41L5, EPHA2, EPHB2, EPN1, EPN2, EPS15, EPS15L1, EPS8, EPS8L2, ERBB2, ERBIN, ERC1, ERCC6L, ERGIC3, ERRFI1, ESF1, ESYT1, ESYT2, EVA1A, EVI2B, EXOC1, EXOC2, EXOC4, EXOC8, EZH2, EZR, F2RL1, F3, FAF1, FAF2, FAM171A1, FAM171B, FAM193A, FAM53C, FAM76B, FAM91A1, FARP1, FARP2, FASN, FAT1, FBRSL1, FBXL20, FCHO2, FER, FERMT2, FGD1, FGD6, FHOD1, FILIP1L, FIP1L1, FKBP3, FKBP5, FKBP8, FLCN, FLII, FLNA, FLNB, FLNC, FLVCR1, FMNL1, FMNL2, FNBP1, FNBP1L, FNDC3A, FNDC3B, FOSL1, FOXK1, FOXK2, FRMD3, FRMD4A, FRMD4B, FRMD5, FRMD6, FRS2, FRYL, FSCB, FTH1, FTSJ3, FUNDC2, FUT8, FXR1, FXR2, FYN, FZD6, FZD7, G3BP1, GAB1, GALNT2, GALNT7, GAPDH, GAPVD1, GBF1, GEMIN4, GFPT1, GGCX, GGNBP2, GIGYF2, GIT1, GIT2, GJA1, GLCCI1, GLCE, GLI3, GNAI3, GNAS, GNG12, GOLGA4, GOLGA5, GOLIM4, GOLM1, GOLM2, GORASP2, GOSR1, GPALPP1, GPATCH2, GPATCH2L, GPATCH8, GPBP1, GPR39, GPRC5A, GPRIN1, GPS1, GPSM1, GPSM3, GRAMD1A, GRB10, GRIP1, GRK2, GSS, GTF2F1, GTF2F2, GTF3C2, GTPBP1, GTSE1, GULP1, H1-10, H1-2, H1-4, H2AX, H2BC13, H4C1, HACD3, HAPSTR1, HARS2, HAS2, HAUS6, HDAC7, HDGF, HDGFL2, HDLBP, HEATR5B, HEATR6, HEBP2, HECTD4, HEG1, HELZ, HELZ2, HIRIP3, HJURP, HLA-A, HLA-E, HMG20A, HMGA1, HMGA2, HMGCS1, HMGN1, HNRNPA1, HNRNPA3, HNRNPAB, HNRNPC, HNRNPD, HNRNPK, HNRNPU, HNRNPUL1, HP1BP3, HPS5, HRH1, HS1BP3, HSD17B4, HSF1, HSP90AA1, HSP90AB1, HSPA4, HSPA4L, HSPB1, HSPD1, HSPH1, HTATSF1, HTT, HUWE1, HYCC1, HYCC2, HYOU1, IARS1, IBTK, IFI16, IGF2BP2, IGF2BP3, IGF2R, IGFBP1, IKBKB, IL10RB, IL13RA1, IL6ST, ILF3, ILRUN, IMPDH2, INCENP, ING5, INPP5F, INSYN2B, INTS3, IQGAP1, IQGAP3, IQSEC1, IQSEC2, IRF2BP1, IRF2BP2, IRF2BPL, IRS1, IRS2, ISCU, ITCH, ITGA3, ITGA5, ITGA6, ITGAV, ITGB1, ITGB4, ITPR2, ITPR3, ITPRID2, ITPRIPL2, ITSN2, JAGN1, JMJD1C, JMY, JOSD1, JPH1, JPT1, JUND, KANK2, KBTBD11, KCNQ5, KCTD12, KDM2B, KDM5A, KHDRBS1, KHSRP, KIAA0753, KIAA1143, KIAA1191, KIAA1549, KIAA1671, KIDINS220, KIF11, KIF14, KIF15, KIF1C, KIF20A, KIF21A, KIF23, KIF4A, KLC1, KLC2, KLC4, KLHL5, KMT2A, KNL1, KPNA2, KPNA3, KPNA4, KRI1, KTN1, L1CAM, LAMTOR1, LARP1, LARP4, LARP4B, LAT2, LATS1, LATS2, LAYN, LBR, LDAF1, LEMD2, LEMD3, LENG8, LIG1, LIMA1, LIMCH1, LLGL2, LMNA, LMNB1, LMNB2, LMO7, LPAR1, LPGAT1, LPIN1, LPIN2, LPXN, LRCH1, LRCH3, LRCH4, LRRC47, LRRC53, LRRC8A, LRRFIP1, LRRFIP2, LRRTM2, LRWD1, LSM12, LSM14A, LSR, LUC7L, LUC7L2, LUZP1, LYN, LZTS2, M6PR, MACF1, MACO1, MACROH2A1, MADD, MAGED2, MAGI1, MAGI3, MAML1, MAN2A1, MAP1B, MAP1S, MAP2K2, MAP2K4, MAP3K1, MAP3K11, MAP3K2, MAP3K20, MAP3K3, MAP4, MAP4K2, MAP4K4, MAP7D3, MAP9, MAPK1, MAPK14, MAPK3, MAPK6, MAPRE2, MARCKS, MARCKSL1, MARK2, MARK3, MARVELD2, MATR3, MAVS, MBD1, MBD2, MBOAT7, MBP, MCAM, MCM2, MCM3, MCM4, MCM6, MCMBP, MCOLN1, MCRIP1, MDC1, MEA1, MECP2, MED1, MELK, MERTK, MET, MEX3D, MFAP1, MFF, MFGE8, MFSD6, MGA, MGRN1, MIA2, MIA3, MICA, MICAL2, MICAL3, MICALL1, MICALL2, MICB, MID1, MIEF1, MINK1, MIOS, MIPOL1, MIS18BP1, MISP, MKI67, MLF2, MLLT1, MLX, MMP1, MON1A, MON1B, MON2, MORC2, MPDZ, MPHOSPH6, MPRIP, MPZL1, MREG, MSH6, MSN, MTA1, MTA3, MTCL1, MTCL2, MTDH, MTMR1, MTMR6, MTOR, MTSS2, MTX3, MVD, MXRA7, MXRA8, MYBBP1A, MYBL1, MYCBP2, MYCT1, MYEF2, MYH10, MYH9, MYL6, MYLK, MYO10, MYO18A, MYO1B, MYO1C, MYO5A, MYO9A, MYO9B, MYOF, N4BP1, NAA10, NAB1, NAF1, NAGK, NAP1L1, NAP1L4, NASP, NAV1, NAV2, NAV3, NBR1, NCAPD2, NCAPG, NCAPH, NCAPH2, NCBP1, NCKAP5L, NCKIPSD, NCOA2, NCOA3, NDC1, NDE1, NDEL1, NDRG1, NECTIN2, NECTIN3, NEDD1, NEDD4L, NEK1, NEK9, NELFA, NEMF, NEMP1, NEO1, NES, NEU3, NEURL4, NEXN, NFAT5, NFATC2, NFATC2IP, NFIC, NFIL3, NFKB1, NFX1, NFXL1, NHERF1, NHERF2, NHS, NHSL1, NHSL3, NIBAN1, NIBAN2, NIFK, NIPAL2, NIPBL, NISCH, NKAP, NME1, NMNAT1, NMT1, NMT2, NOAZFP, NOL8, NOLC1, NOP16, NOP2, NOP56, NOP58, NOS1AP, NOTCH2, NPDC1, NPM1, NR2C2, NRBP1, NRDC, NRG1, NRK, NRP1, NRSN2, NSD2, NSDHL, NSFL1C, NSMCE3, NSUN2, NUCKS1, NUCLEOLIN, NUDT9, NUF2, NUFIP1, NUFIP2, NUMA1, NUMB, NUP153, NUP155, NUP210, NUP214, NUP62, NUP88, NUP98, OCIAD1, OCLN, OFD1, OGFR, OPHN1, OPTN, ORAI1, ORC1, OSBP, OSBPL10, OSBPL1A, OSBPL3, OSBPL5, OSBPL8, OTUD4, OTUD5, OXR1, OXSR1, PABIR1, PACC1, PACSIN2, PACSIN3, PAG1, PAGR1, PAICS, PAK1, PAK1IP1, PAK2, PAK4, PALLD, PALM, PALM2AKAP2, PAN3, PANK2, PAPOLG, PARD3, PARD3B, PARD6B, PARG, PARN, PARP4, PARVA, PATJ, PATL1, PAXX, PBDC1, PBK, PBXIP1, PCBP1, PCBP2, PCM1, PCNT, PCNX1, PCNX3, PCSK9, PCYT1A, PDAP1, PDCD11, PDCD4, PDE10A, PDE8A, PDHA1, PDLIM1, PDLIM2, PDLIM4, PDLIM5, PDLIM7, PDS5A, PDS5B, PDXDC1, PDZD8, PEA15, PEAK1, PEAR1, PEX14, PEX16, PEX19, PFKP, PGAM1, PGK1, PGM1, PGM2, PGM2L1, PGM3, PGM5, PGRMC1, PGRMC2, PHACTR4, PHAX, PHF1, PHF14, PHF20, PHF6, PHIP, PHLDA2, PHLDB1, PHLDB2, PHRF1, PI4K2A, PI4KA, PI4KB, PIEZO1, PIK3C2A, PIMREG, PIP5K1A, PITPNM1, PJA2, PKM, PKN1, PKN2, PKN3, PKP2, PKP3, PKP4, PLCB3, PLCD3, PLD1, PLD2, PLEC, PLEKHA2, PLEKHA4, PLEKHA5, PLEKHA6, PLEKHA7, PLEKHF1, PLEKHG3, PLEKHN1, PLK1, PLP2, PLPP3, PLXNB2, PML, PNKP, PNN, PNPLA6, PNPO, POC5, PODXL, POGZ, POLD3, POLR1F, POLR2A, POLR3C, POLR3G, POM121, POM121C, POP1, PPFIA1, PPFIBP1, PPHLN1, PPID, PPIG, PPIP5K1, PPIP5K2, PPME1, PPP1R10, PPP1R12A, PPP1R12C, PPP1R13L, PPP1R15B, PPP1R18, PPP1R35, PPP1R7, PPP1R9A, PPP2R3A, PPP4R2, PPP6R2, PPP6R3, PRAG1, PRICKLE2, PRKAA1, PRKAB1, PRKACA, PRKACB, PRKAR1A, PRKAR2A, PRKAR2B, PRKCA, PRKCD, PRKCE, PRKD3, PRKRA, PROSER2, PRP4K, PRPF3, PRPF38B, PRPF40A, PRPSAP1, PRPSAP2, PRR11, PRR12, PRRC2A, PRRC2B, PRRC2C, PSD3, PSEN1, PSEN2, PSIP1, PSMA3, PSMA5, PSMB10, PSMD2, PSME3, PSME4, PSRC1, PTBP1, PTDSS1, PTDSS2, PTGES3, PTK2, PTPN1, PTPN12, PTPN13, PTPN14, PTPN2, PTPN3, PTPRA, PTPRF, PTPRG, PTPRJ, PTPRM, PTRH2, PUM1, PUM2, PURB, PVR, PWP1, PWWP2A, PXN, PYGL, PYGO2, QSOX1, QSOX2, RAB11FIP1, RAB11FIP5, RAB12, RAB13, RAB1A, RAB23, RAB27A, RAB34, RAB35, RAB3GAP1, RAB3IL1, RAB8A, RABGAP1, RABGEF1, RABL6, RACGAP1, RAD18, RAD23A, RAD23B, RAF1, RAI1, RAI14, RALBP1, RALGAPA1, RALGAPA2, RALGPS2, RALY, RANBP1, RANBP2, RANBP3, RAPGEF2, RAPGEF3, RAPGEF6, RAPH1, RASA3, RASAL2, RAVER1, RB1, RB1CC1, RBL1, RBM10, RBM12, RBM14, RBM15, RBM15B, RBM25, RBM26, RBM27, RBM34, RBM39, RBM4, RBM42, RBM5, RBM6, RBM8A, RBMS2, RBMX, RBMX2, RCC1, RCHY1, RCOR1, RCSD1, RECQL5, REEP3, REEP4, RELCH, RELL1, REPS1, REPS2, RER1, RETREG2, RETREG3, REXO4, RFC1, RFTN1, RGL2, RGS12, RGS14, RGS3, RHBDF1, RHBDF2, RHPN2, RIC8A, RICTOR, RIF1, RIOK1, RIOK2, RIPOR1, RLF, RMDN3, RND1, RNF11, RNF113A, RNF14, RNF2, RNF20, RNF31, RNPC3, ROBO4, ROCK2, RP2, RPA1, RPL12, RPL13, RPL15, RPL18, RPL18A, RPL19, RPL30, RPL4, RPRD1B, RPS2, RPS27, RPS3, RPS3A, RPS5, RPS6, RPS6KA1, RPS6KA3, RPS6KA4, RPS6KC1, RPS8, RPTOR, RPUSD2, RRAGC, RRAS, RRAS2, RRBP1, RREB1, RRP12, RRP1B, RRP36, RRP8, RSF1, RSL1D1, RSRC2, RTKN, RTN3, RTN4, RUNX1, RUSC2, RXYLT1, RYBP, S100A11, SAC3D1, SACK1G, SACK1H, SACS, SAFB, SAMD1, SAMD4A, SAMD4B, SAMHD1, SAR1A, SART1, SATB2, SAXO6, SCAF1, SCAF11, SCAF4, SCAMP3, SCAP, SCAPER, SCARF2, SCFD1, SCLY, SCML2, SCN5A, SCRIB, SCRN2, SCYL2, SDAD1, SDC1, SDCBP, SDE2, SEC14L1, SEC16A, SEC22B, SEC23IP, SEC24B, SEC31A, SEC61A1, SEC62, SEMA4B, SEMA4C, SEMA6B, SERBP1, SERINC1, SF3A1, SF3B1, SF3B2, SGMS1, SGO1, SGPP1, SGTA, SH2D4A, SH2D5, SH3BP4, SH3BP5L, SH3GL1, SH3KBP1, SH3PXD2A, SHANK2, SHARPIN, SHB, SHMT2, SHROOM1, SHROOM2, SHROOM3, SIK3, SIN3A, SIPA1, SIPA1L1, SIPA1L3, SIRT1, SIRT6, SKA2, SKA3, SKI, SKIC2, SKP1, SLAIN2, SLC12A4, SLC12A6, SLC14A1, SLC15A4, SLC16A2, SLC16A3, SLC16A7, SLC1A4, SLC1A5, SLC20A1, SLC20A2, SLC23A2, SLC25A1, SLC26A2, SLC26A6, SLC29A1, SLC29A2, SLC2A1, SLC2A3, SLC35B2, SLC35F2, SLC35G2, SLC35H1, SLC38A1, SLC38A10, SLC39A10, SLC39A7, SLC43A2, SLC44A2, SLC46A1, SLC4A7, SLC5A3, SLC66A2, SLC7A1, SLC7A11, SLC7A2, SLC7A5, SLC9A1, SLC9A7, SLFN13, SLIRP, SLIT3, SLK, SLMAP, SLTM, SLU7, SMAP2, SMARCA1, SMARCA4, SMARCA5, SMARCC1, SMARCC2, SMC1A, SMC4, SMG6, SMG8, SMIM13, SMNDC1, SMPD3, SMPD4, SMTN, SMURF1, SMURF2, SNAP23, SNAP91, SNAPIN, SNIP1, SNRNP70, SNRPC, SNTA1, SNTB1, SNTB2, SNW1, SNX11, SNX17, SNX18, SNX33, SNX5, SOAT1, SOCS5, SON, SORBS2, SORBS3, SORT1, SOS1, SOWAHC, SOX9, SP100, SP140L, SPAG5, SPAG7, SPAG9, SPANXB1, SPATS2L, SPDL1, SPECC1, SPECC1L, SPEN, SPIN1, SPINDOC, SPIRE1, SPN, SPRED1, SPRED2, SPRY4, SPTAN1, SPTBN1, SQSTM1, SRBD1, SRC, SRCAP, SREK1IP1, SRF, SRFBP1, SRGAP1, SRP72, SRPK1, SRRM1, SRRM2, SRRT, SRSF10, SRSF11, SRSF2, SRSF4, SRSF6, SRSF7, SRSF9, SSB, SSH1, SSR1, SSR3, SSRP1, SSX2IP, STAM, STAMBPL1, STARD13, STARD3NL, STARD8, STAU1, STAU2, STIM1, STIP1, STK10, STK11, STK11IP, STK24, STK3, STK39, STMN1, STOML2, STRIP1, STRN3, STRN4, STT3B, STUB1, STX10, STX12, STX4, STX6, STX7, SUCO, SUGP1, SUMO1, SUN1, SUN2, SUPT5H, SURF6, SUSD5, SUV39H1, SUV39H2, SUZ12, SVIL, SYAP1, SYNJ1, SYNPO, SYNRG, SYTL2, SYTL4, SYVN1, TACC1, TACC2, TACC3, TAF7, TALDO1, TANC1, TANC2, TAOK1, TAOK3, TASOR2, TAX1BP1, TBC1D10A, TBC1D10B, TBC1D13, TBC1D4, TBC1D5, TBXA2R, TCEA1, TCEA3, TCEAL1, TCF20, TCOF1, TCP1, TELO2, TEP1, TERF2IP, TES, TESK1, TEX2, TEX264, TFDP1, TFIP11, TFRC, TGFBR1, TGFBR2, TGOLN2, THOC2, THRAP3, TIAM1, TIAM2, TIMELESS, TJAP1, TJP1, TJP2, TLE3, TLK1, TLN1, TLN2, TMBIM1, TMC6, TMCO1, TMEM106B, TMEM115, TMEM131, TMEM132A, TMEM154, TMEM185B, TMEM230, TMEM237, TMEM245, TMEM40, TMEM41B, TMEM51, TMEM63A, TMEM87A, TMEM92, TMEM94, TMOD3, TMPO, TMX1, TMX2, TNFRSF10A, TNFRSF11A, TNFRSF21, TNIK, TNIP1, TNRC18, TNRC6B, TNRC6C, TNS2, TNS3, TOB2, TOMM34, TOMM70, TOP1, TOP2A, TOP2B, TOPORS, TOR1AIP1, TOR1AIP2, TOR4A, TP53, TP53BP1, TP53BP2, TPD52, TPD52L2, TPI1, TPMT, TPR, TPX2, TRA2A, TRAF1, TRAF4, TRAFD1, TRAM1, TRAM2, TRAPPC12, TRAPPC9, TRIM25, TRIM28, TRIM3, TRIM32, TRIM56, TRIO, TRIOBP, TRIP10, TRIP11, TRIP12, TRMT1, TRMT10A, TRMT1L, TRMT2A, TRPM7, TRPT1, TSC1, TSC2, TTC33, TTC7A, TTC7B, TTF1, TTF2, TTK, TTYH3, TUBGCP3, TUT4, TUT7, TXLNA, TXLNG, TXNL1, U2AF2, U2SURP, UBA1, UBA6, UBAC1, UBAP2L, UBE2E3, UBE2J1, UBE2O, UBR1, UBR4, UBR5, UBTF, UBXN7, UCHL3, UFD1, UFL1, UHRF1, UHRF2, UNC13D, UNG, UPF1, USO1, USP10, USP14, USP15, USP16, USP20, USP22, USP24, USP32, USP33, USP47, USP54, USP6NL, USP7, USP8, USP9X, UTP11, UTP14A, UTP18, UTP20, UTRN, VAMP4, VAMP8, VANGL1, VAPB, VASP, VCL, VCP, VCPIP1, VDAC1, VDAC2, VEZF1, VIM, VIRMA, VPS13B, VPS13D, VPS4A, VPS50, VRK1, VRK3, VTI1B, WAC, WAPL, WBP4, WDCP, WDHD1, WDR11, WDR20, WDR26, WDR4, WDR43, WDR44, WDR55, WDR59, WDR62, WDR77, WFS1, WIPI2, WIZ, WNK1, WRAP53, WRNIP1, WWC1, WWC2, WWC3, WWP2, XKR8, XPO4, XPR1, XRN2, YAP1, YBX1, YEATS2, YRDC, YTHDC1, YTHDC2, YTHDF2, YWHAE, YWHAZ, YY1, ZBTB38, ZBTB7A, ZC2HC1A, ZC3H13, ZC3H14, ZC3H18, ZC3H4, ZC3H7A, ZC3H8, ZC3HAV1, ZC3HC1, ZDHHC18, ZDHHC20, ZDHHC5, ZDHHC8, ZFP36L1, ZFP36L2, ZFR, ZFYVE19, ZFYVE26, ZHX3, ZKSCAN8, ZMYM3, ZMYM4, ZMYND8, ZNF185, ZNF217, ZNF280C, ZNF318, ZNF395, ZNF512B, ZNF609, ZNF622, ZNF638, ZNF644, ZNF652, ZNF687, ZNF703, ZNF740, ZNF768, ZNF800, ZNHIT6, ZRANB2, ZRSR2, ZSWIM8, ZYX, ZZEF1
